Gene lists read by software from the paper's tables and supplementary files (Rummagene). Names were converted to human gene symbols, whatever the organism studied; row order is not kept.

Genes (13): TTLL6 GIGYF2 CYP3A5 ZNF662 ONECUT2 ITPRIPL2 CEP192 CEP95 TEKT4 PACC1 CA9 BMP2K CPAP
Column: 12881_2014_99_MOESM3_ESM.xlsx-Supplementary_Table_3-Gene

Genes (245): DPP9 DPP7 RIPOR2 ARID1B COL4A5 SLC12A8 TRPM3 RP1L1 COL18A1 MRM3 CCDC38 TMEM132E TDRD6 GEM VPS13A CC2D1A OR10V1 TMEM247 CGAS PERP GAL3ST4 PRRC2A FDXR PHKB ZNF614 PRKACB DNAH17 EPHA8 IFNA7 PHTF1 AHCTF1 CSMD1 NHLRC3 ADAMTS8 TNPO3 TMEM132A ZIM2 AGER CEP350 PAQR7 LFNG CYP1A1 TRIM56 ELMO3 DMRT2 AFAP1L2 NAT8 ABCA2 COL6A3 DNAJC13 PKP2 DTNB PASK CENPO TSGA10 MMP20 CIT IL10RA SPTAN1 PALB2 LMNB1 KCNT1 RASSF9 RUFY2 MAML3 HEATR3 PRKD3 PADI2 TMC7 SNAPC4 ZC3H4 PLEKHG5 MUC16 AASDH CLPB ZNF546 PDIA2 DAGLB SCN5A TBL3 MUC6 SLFN5 TUT4 ZNF638 ZC3H12A ANKS1A SYNE1 ERICH6 D2HGDH PLEKHJ1 OGFOD3 RBSN ADGRG4 DRC11 ZNF212 ECM2 ITGBL1 PRDM2 PHACTR2 GPSM3 NLRP13 SAP130 FBXO39 RAG1 MARF1 MMP28 DOCK10 CRLS1 HEXIM2 PIEZO1 ECSIT PPP6R2 IQCE TNXB TMC5 SALL1 CAND2 PTPRJ PKDCC ERI2 SH2D3A CDC42EP1 NRG2 ART1 IFRD2 ANGEL1 SNX8 HMGN5 CHST4 DOCK4 GPRIN1 RPS6KC1 FARP2 FBXO41 ECE2 PRUNE2 ADCY4 ANKS3 SERGEF MAP4K3 SLC22A10 GRTP1 TMX3 WSCD2 NCAPH ZNF404 PLK2 OXSR1 ALKBH7 DNAAF1 BCORL1 NPR2 SNX2 SETBP1 TAF6L SPDL1 AFF2 TMEM150C UNC13C GCGR PARD3B LMBR1 WDR49 ATP9B PRDM4 EXPH5 TMEM231 CEP72 THUMPD3 ANKRD42 TUBGCP5 CLASP2 CIBAR2 MYOCD ACTN2 PRDM15 APOE DDN TJP3 ZNF135 PPIF USP44 FAM20C CTCFL GRB10 ZNF415 SLC8A3 TRPM7 GGACT ZNF727 GPC5 GDPD4 LRPPRC COL17A1 SYNE4 EVC LARP1B KRT28 TMEM223 NOX3 PLA2G4A OR2W3 SERINC2 DNAH8 HIVEP2 B3GNT6 SH3RF3 SHROOM3 S100A7A NIPBL SPATS2 ADAMTS20 UBA7 LAMB2 SEC24B NBEAL1 OR1S1 SSTR5 NLRP4 TTC21A DMD GCKR EPS8L2 TRIM45 GCC1 RAG2 PLEKHG4B FLYWCH1 ALPL FAAH2 PCDH20 PEX6 OR6A2 ADGRE2 CALCR FANCD2 NOP53 THBS2 EEIG2 PROSER2 AOX1 MTOR MRPL14 CTBS SPTBN5
Column: 12881_2014_99_MOESM2_ESM.xlsx-Supplementary_Table_2-Gene

Genes (16): PERP DMD CLASP2 SNX2 ECSIT CRLS1 NOP53 PLK2 PRRC2A LAMB2 DPP7 SPTAN1 MAP4K3 LRPPRC PPIF COL6A3
Column: 12881_2014_Article_99.nxml--Unnamed_4
Caption: the cardiac phenotype in family ALB, exome sequencing was performed on the proband’s DNA. 6**2**  Ranked cardiac expressed exome variants identifiedACTN2PKP2LAMB2CRLS1PERPDMDPPIFLRPPRCECSITSCN5AGLTSCR2CLASP2SPTAN1COL6A3SNX2PLK2DPP7MAP4K3PRRC2A

Paper: PMC4355500
